Gene lists read by software from the paper's tables and supplementary files (Rummagene). Names were converted to human gene symbols, whatever the organism studied; row order is not kept.

Genes (15): ACTB CXCR4 FOXA2 GAPDH GATA4 MEF2C MSGN1 NANOG PAX6 PDGFRA PDGFRB POU5F1 SOX17 SOX2 TBX6
Column: 41419_2021_3936_MOESM5_ESM.docx-0-Gene
Caption: The qPCR cycle was performed for 2 min at 95 °C, 40 cycles of **1**  Suplementary TABLES

Paper: PMC8257578
